Paper: PMC13735573
Gene lists read by software from the paper's tables and supplementary files (Rummagene). Names were converted to human gene symbols, whatever the organism studied; row order is not kept.

Column: Table1.xlsx-Supplementary_Table_S1-Supplementary_Table_S1_Univariate_Cox_regression_analysis_of_candidate_genes_associated_with_overall_survival
Genes (28): ABCF2 CAPN1 CDC5L CIRBP DAZAP1 DDX49 EZR GGCT KPNA3 LARP1 MAZ MRPL28 MRPS34 MSH2 NOP16 NUTF2 PABPC1 PARP12 PHF5A PLOD1 POLR2F POLR2J POP1 PSMA7 PTCD1 RFC2 SBNO2 TFRC
